Paper: PMC12586045
Source: Rummagene, which extracts columns of genes from supplementary tables. Genes are given as human symbols even where the study used another organism, and not in the table's order.

Column: Table1.docx-0-Gene
Genes (12): LPAR6, LPAR2, LPAR3, PLPP1, LPAR1, PLPP3, PRL, LPAR5, IGFBP1, LPAR4, PLPP2, POU2F3
